Paper: PMC5668184
Source: Rummagene, which extracts columns of genes from supplementary tables. Genes are given as human symbols even where the study used another organism, and not in the table's order.

Column: v1.xml-Table_2-Gene
Genes (5): DAPK1, GATA4, GATA5, MGMT, RASSF1
